Source: Rummagene, which extracts columns of genes from supplementary tables. Genes are given as human symbols even where the study used another organism, and not in the table's order.

Genes (728): PLCD4 PAF1 BRWD1 FRMPD2 CCDC81 NCOA3 HMCN1 PELP1 SETD9 CARS1 LRRK1 SP3 OR1C1 MCCC1 PPP2R1B ZMYM2 AHNAK MCPH1 AK2 NHSL2 RASSF7 MPZL3 MYH13 RCL1 SLC6A19 HIVEP1 HEATR4 NRIP1 TRIM47 PDGFRB KLRC2 SUN1 R3HDM1 WIPF2 ZFHX4 OR6Y1 LNP1 ZNF678 FBF1 MPDZ WDR19 FBP2 ING2 MTHFD1L PM20D1 AURKA AHSA1 ERICH4 INPP5J NEIL3 ZNF594 STAB2 SLC45A2 ACAD8 ATP13A1 GPX5 PCDHB15 CES5A SERINC2 EPHA7 RFX1 ITCH EMSY CCDC141 DNAJC4 GALNT15 DHRS4L2 ACOT4 RBM23 EFCAB7 CCDC102B XPO4 PANK1 SALL4 MYO10 MGA HEATR3 TTC28 NCOR2 CXCL2 C1RL ZNF467 FOXN4 ANKIB1 PARL OSBPL3 PDIA6 TRIM21 NOB1 ROS1 CHIT1 APBB1 CRISP1 NUP42 OR6T1 FCGRT CHAMP1 RAG1 ABCA3 SPATA31H1 TMC8 CUL9 MAPKBP1 CFAP77 TYK2 POTEJ PZP SLX4 ST6GALNAC2 CD226 TRPM6 ANKRD13D LRRC8E PIK3C2G LMAN1 MMS22L NKAPL QTRT2 IGIP XRN1 MTR SCN7A ARPC1B TSPEAR PPM1F CACNA1S PROS1 MROH8 FAM120B AIF1L CASS4 STK36 SND1 IGSF1 OBSL1 LCE1A C10orf90 TDG GTF2F1 RNF157 ZNF880 GDF11 CEP152 ZNF384 KRTAP4-7 DBF4 MYH9 TAF4B PCNX3 KCNK17 ULK4 RPGRIP1L KCP STK4 DMBT1 MAP3K1 PRRC2C CBX2 GALNS CAMK1G AMTN GUCA1C HPD CRYBG2 CHRM3 RHNO1 TOMM22 ITPA GRWD1 AGTPBP1 NUMA1 OGG1 DNAH3 PLA2G4E DRD5 NPAT REEP4 DPH7 ITLN2 ZNF728 CNGB1 CDK11B RFLNB HAS1 PPM1M TRIM25 ZNF528 TBPL2 LPAR2 MOAP1 CARD10 ETV6 RYR3 RLN2 VWA5B1 SOFU1 OAS3 C1QTNF9 AADACL3 CCDC171 MTF1 NCKAP5L MYO7A WDR43 ASPM TMEM123 ZNF555 FRS3 APTX FLCN SRRM2 GPT B3GLCT OR52H1 ANKK1 EPB41L2 PLXNB1 ADISSP SEZ6L2 OR4A16 TSPYL1 ERI1 ATRN SLC12A8 MEOX2 RPF1 SEC16B CLEC18B RSF1 PITPNM3 STEAP1B ATAD3B CELSR2 SPOCK3 TGS1 GSK3A HNF4A USP37 AVEN AURKB ZNF438 DNMT3B OR6B2 AGL HBEGF CNOT1 CD63 SPAG7 DENND4C DTD1 PRPF3 TPSD1 OR4F15 VSIG10 HERPUD2 STXBP5L KCNC3 DYSF CEP162 ZNF239 C4orf17 SCAP SLC1A7 TRARG1 TARM1 RPL14 EPS8L1 WASF3 HEATR9 TMEM131L ZP1 ZNF33B MAP4K3 MND1 MYL7 TAAR5 TCHH ST6GAL2 TBC1D22A CACNG1 CD79A DEFB112 ECT2L ASRGL1 TF THG1L OXR1 SACM1L RXFP2 IST1 SYCE3 FRMD1 SI COL21A1 AP1S3 EPS8L2 TMPRSS9 LRP12 URI1 KIF1B PADI1 SCN4A ACIN1 TRIM48 SAG BARD1 PTPN23 PABPC1 ZFP64 WDR75 COL14A1 USPL1 GET4 ZNF519 RBM25 SMPD2 ERN1 NACAD RAI1 RBM11 ANKRD44 FGD5 SYTL2 ICAM5 PI4KA SIL1 PRRC2B EPS8 ATXN3 THADA ASMTL ZNF235 CST9 MADD PLAAT5 RREB1 CDPF1 VWA2 KRTAP9-1 PDE4D PDPR ACOX2 DSG4 JMY ZNF486 SLC44A5 CACNA1F TSC22D1 BTBD7 RFPL2 DCAF12L1 CATSPERT KCNK5 PCDHB6 ARSD ECT2 SLC49A3 SAP130 TMEM270 WDR12 CNTN5 KMT2C FOXD4 MAN2B1 PLEKHG1 ZYG11A IL10RA SHCBP1L MRPS31 MYO1D ANKS4B FXYD3 LRRC2 SBK3 USP30 CKAP2 PDE6B HLA-DQB2 IFNA16 INPPL1 ELP2 SORCS3 ABCA5 TMC7 ZNF3 FASN SECISBP2 JAK3 SMTN KIF22 CFAP52 AK9 GLT1D1 GRIK3 HSD17B2 POLD2 ZNF705G ITGAM CAPN13 EPX JPH3 PHLDB3 KLHL20 TCIRG1 MEAK7 ENAM ZNF727 GALNT14 DCBLD2 SPECC1 NCR3LG1 SERPINA1 CD101 FRMPD3 ADCY10 PRRT2 WFS1 TMEM219 CTBS SOHLH1 RAP1A CDK12 UIMC1 PPP4R4 KRTAP1-5 LINGO4 DPP7 ITGAE C2CD3 TLCD2 NAT8 RIC3 AGBL3 HERC1 SUSD2 CLCNKB OR4L1 HAMP SPTBN2 ATP10A AGBL1 FLT4 PCLO ARHGAP5 CEPT1 GCNA COLGALT1 MFSD12 TBC1D9 MACF1 ACSBG2 TXNDC16 OR51D1 MBD1 PLXDC1 GP2 TPRA1 TMEM8B KRT83 ODF2 PTPRG COQ2 RPS15 ANKRD34C KRTAP4-4 MTUS1 ESF1 ZMIZ1 HEATR6 ADAMTS18 POTEC NPC1 SORL1 HERC2 MADCAM1 SCEL ABCA1 CCDC39 TRMO ARHGEF28 ARHGAP28 EPB41L1 FRMPD1 LPIN3 FCGR2B CSMD3 CELA1 ZNF782 STOX1 ADARB2 ITIH4 TMEM176B VPS52 C2orf81 EP400 L1CAM IFNA14 MT-ATP6 KIF3B ABCC2 CCDC77 BAZ2B ZNF275 TGM7 IGF2BP1 EXPH5 TRAPPC6A IL34 MPRIP TXNL1 XKR9 GCNT2 FBXW5 MAP1S OGFOD2 EHMT1 MKNK1 OR2S2 KRT18 MYL5 CFAP45 NIN ESRRA GAMT ANLN ENPEP ABCA2 FLT1 CHGB PSRC1 ZCWPW1 PTPRB PRPF6 MUC21 POM121L2 DMXL1 WWP1 MARCHF8 TTC23L ORMDL2 MAB21L4 SUGP2 UBXN7 FAM227B SEPTIN10 ATP1B3 ZFP69B KPNA2 SLC22A1 ACCS LIFR ORC5 MS4A15 SLC46A2 BCO1 CYBB FCHSD1 LONRF2 ATP2B3 SUN2 PCDHB9 MYO5A CNDP1 PLA2G3 OTOP3 FILIP1 RBSN ALG10 MAPK15 IFT56 HOMEZ ASXL3 OR6K3 CD24 SEPTIN14 CREM CCDC116 DCP1B ALPG KCNH7 SEC24C PRR36 FNIP2 CHPT1 SIGIRR MST1 PRKCZ RBM6 OR2T12 ADAMTS3 OR10AD1 PDCD11 RPS12 ACSS2 RO60 BABAM2 MOCS3 ZDHHC11 NCAM1 ELP4 PMS2 PHF8 SFTPA1 GLIS3 MUC20 DMTF1 LCOR FSCB NDST3 ZNF43 NUP153 GPATCH3 DUS3L COPS9 GGT6 NCOA2 IVD H6PD HACD4 SPPL2C MYOM2 INTS1 RIPOR2 KCNN3 CFHR3 DENND1C NEBL PRELP DSG1 WARS2 MATN4 ARHGEF26 MPO CHCHD3 DFFB IFNE ANGEL1 PPFIA1 AGTR1 KNDC1 HRC HAPLN3 ZNF491 TIMM44 CDH20 SETX PLEKHH2 DSEL ZFYVE16 PELI3 OPTC POMC DNAH2 OR51A2 KDM4A SLC11A1 MAP3K4 MT-ND5 RBP3 DRG2 PDE2A APOB HINT2 PRRC2A EDEM3 CITED1 HSD17B1 NOD1 SLMAP ATOSA CRB2 GRIK5 ITGA3 FAM107B USF3 PMS1 MAP6 CPN2 LRP3 SCN1A ST8SIA5 ANAPC4 TRMU EIF4G2 ATAD2B TIAM1 KCNQ1 SRRM3 ROR2 GABRR2 MEIOB ZNF814 MBD6 SULT1E1 FDFT1 DISP1 NLRP11 C6orf132 ITGB2 MAN2C1 ERMP1 TMTC1 NID2 DNAAF9 CHAF1A DNAH7 JUP GPR179 ZNF735 NDOR1 VEPH1 CCDC69 SELP ARMC3 HMMR PPP1R12B ALG14 MYRIP ADRA2B SORBS1 LYST ANO7 PPP1R3A NXPE1 LENG1 PRB4 BIN1 IL20RB
Column: supp_ddv117_ddv117supp_table2.xls-Table_S2-Unnamed_4
Caption: Supplementary Data

Paper: PMC4459391
